Paper: PMC9167841
Source: Rummagene, which extracts columns of genes from supplementary tables. Genes are given as human symbols even where the study used another organism, and not in the table's order.

Column: ott-15-609.nxml--Genes
Caption: AR, SP1, and TP53, were predicted to be the potential targets of these oncogenes (**Table 4**)  Key Regulated Factor of Hepatoid Adenocarcinoma of the Lung (HAL)-Related GenesYBX1TFAP2CPGRVDRTFAP2AESR1YY1ARSP1TP53
Genes (9): ROS1 EGFR ALK RET BRAF FAT1 MET KRAS CD274

Column: ott-15-609.nxml--Key_TF
Genes (10): TP53 SP1 YBX1 VDR YY1 AR TFAP2C ESR1 PGR TFAP2A
